Source: Rummagene, which extracts columns of genes from supplementary tables. Genes are given as human symbols even where the study used another organism, and not in the table's order.

Genes (815): A1BG ABCA2 ABR ACOT7 ADAMTS4 ADCY1 ADD3 ADIPOR2 AGPAT4 AGR2 AGT AIF1L AK5 ALDOA ALDOC AMER2 ANKRD40 ANLN ANP32B ANXA6 AP2M1 APLP1 APLP2 APOD APOE AQP1 AQP4 ARF3 ARHGAP23 ARHGDIG ARL6IP1 ARPP19 ARPP21 ASPNAT ATP1A1 ATP1A3 ATP1B1 ATP2A2 ATP2B1 ATP2B2 ATP5F1A ATP5F1B ATP5F1E ATP5IF1 ATP5MC3 ATP5ME ATP5MF ATP5MJ ATP5MK ATP5PF ATP5PO ATP6V0A1 ATP6V1A ATP6V1B2 ATP6V1G2 ATP6V1H AZGP1 B2M B3GALT2 B4GAT1 BACE1 BASP1 BBLN BBX BCAS1 BEX1 BEX2 BEX3 BEX5 BIN1 BMERB1 BNIP3 BOK BSN BTBD8 C11orf87 C14orf132 C1QTNF4 C1orf115 C1orf122 C1orf198 CA10 CA11 CA2 CABP1 CACNG3 CADM3 CADM4 CADPS CALB1 CALM1 CALM2 CALM3 CALML5 CALY CAMK2A CAMK2B CAMK2N1 CAMKK1 CAMKK2 CAP2 CARNS1 CARTPT CBLN4 CBR1 CCDC88A CCK CCND1 CCNI CD74 CD81 CD9 CDC42EP1 CDK14 CDK18 CDK5R1 CDK5R2 CDKN1C CDKN2D CELF4 CEND1 CERCAM CERS2 CFL2 CHADL CHCHD10 CHGA CHGB CHL1 CHN1 CISD1 CKB CLDN11 CLDND1 CLEC2L CLIC4 CLSTN1 CLSTN2 CLSTN3 CLTC CLU CMTM5 CNDP1 CNP CNR1 CNTN2 CNTNAP2 CNTNAP4 COL16A1 COL1A1 COL1A2 COL3A1 COL9A2 COL9A3 COPS9 COX4I1 COX5A COX5B COX6A1 COX6C COX7A1 COX7A2 COX7B COX7C COX8A COXFA4 CPB1 CPE CPLX1 CPLX2 CPNE2 CREG2 CRYAB CRYL1 CRYM CSRP1 CST3 CTNNA1 CTNNA2 CTSH CTXN1 CUX2 CXCL14 CYCS CYFIP2 CYP46A1 CYTH1 DAAM2 DBI DCLK1 DDN DDR1 DGKZ DHCR24 DIRAS1 DIRAS2 DKK3 DLGAP1 DMTN DNAJB2 DNAJC6 DNER DNM1 DNM2 DOHH DPP6 DPYSL2 DPYSL5 DSTN DYNC1I2 DYNC1LI2 EDIL3 EEF1A1 EEF1A2 EEF1D EFHD1 EFHD2 EFNA1 EGR3 EIF4A2 ELAVL4 ELOVL1 ELOVL5 ENC1 ENO2 ENPP2 EPHA4 EPHB6 ERBB3 ERBIN ERMN EVI2A FA2H FABP3 FABP4 FAM107B FAM131A FAM3C FAU FAXDC2 FBXL16 FBXO7 FBXW7 FEZ1 FGF1 FGF12 FGFR2 FIS1 FKBP1A FMNL2 FNBP1 FNTA FOS FRMPD2 FRRS1L FTH1 FTL FXYD6 FXYD7 G3BP2 GABARAPL1 GABBR2 GABRA1 GABRA5 GABRB2 GABRD GABRG2 GAD1 GALNT6 GAP43 GAPDH GFAP GHITM GJB1 GJC2 GLDN GLS GLTP GNAI1 GNAS GNG3 GOLGA7 GOT1 GPI GPM6A GPM6B GPR37 GPRC5B GPX3 GRIA2 GRIA4 GRIN1 GRIN2A GRINA GSN GSTP1 GUCY1B1 H2AJ H3-3A H3-3B HAPLN2 HAPLN4 HBA2 HBB HEPACAM HINT1 HIP1R HIPK2 HK1 HLA-A HLA-B HOPX HPCA HPCAL1 HS6ST3 HSP90AA1 HSP90AB1 HSPA2 HSPA8 HSPH1 HTR2A HTRA1 IDS IFI27 IFITM3 IGFBP5 INA INPP5F IPCEF1 IPO13 ISCU ISG15 ITFG1 ITM2B ITPKA ITPKB ITPR1 JAM3 JPH4 KCNA2 KCNAB2 KCNC2 KCNIP4 KCNJ10 KCNV1 KIAA0930 KIF1C KIF3C KIFAP3 KLC1 KLC2 KLHDC3 KLK6 KRT17 KRT18 KRT19 KRT8 LAMP1 LAMP2 LAMP5 LARP6 LDB2 LDHA LDHB LGALS1 LGALS3BP LHPP LINGO1 LIPA LITAF LMO4 LMTK1 LPAR1 LRATD1 LY6H LZTS3 MAG MAGED1 MAL MAN2A1 MAP1B MAP2 MAP2K1 MAP3K11 MAP4K4 MAP7 MAP7D2 MAPK10 MAPK8IP2 MARCKSL1 MBP MCAM MDH1 MEF2C MGP MGST3 MICAL2 MID1IP1 MIF MLLT11 MOAP1 MOBP MOG MPPED1 MT-ATP8 MT-CYB MT-ND1 MT-ND2 MT-ND3 MT-ND4L MT-ND5 MT1G MT2A MT3 MTCH1 MTMR10 MTURN MTUS1 MUC1 MVB12B MYL9 MYO5A MYO9B MYRF MYT1L NAP1L2 NAP1L3 NAP1L5 NAPA NAPB NCALD NCAM1 NCDN NCKAP1 NCS1 NDFIP1 NDRG1 NDRG4 NDUFA12 NDUFA3 NDUFB1 NDUFS5 NEFH NEFL NEFM NELL1 NELL2 NENF NGEF NICOL1 NKAIN2 NKX6-2 NPC1 NPC2 NPTN NPTXR NPY NRBP2 NRCAM NREP NRGN NRN1 NRSN1 NRXN1 NSF NSG1 NSG2 NUDT4 NUPR1 OAZ1 OLFM1 OLIG1 OLIG2 OPALIN OXR1 PACS2 PACSIN1 PADI2 PAIP2B PAK1 PAQR4 PAQR6 PAQR8 PARM1 PCBP4 PCDH8 PCMT1 PCP4 PCP4L1 PCSK1 PCSK1N PCSK6 PDE1C PDP1 PEA15 PEDS1 PFKP PFN2 PGAM1 PGK1 PHGDH PHLDB1 PHLPP1 PHYHIP PI4KA PICALM PIN1 PINK1 PIP4K2A PJA2 PKM PKP4 PLAAT3 PLAAT4 PLCB1 PLD3 PLEKHB1 PLEKHG3 PLEKHH1 PLLP PLP1 PLPP2 PLPPR1 PLXNB1 PMP2 PMP22 PNMA2 PNMA8A PNMA8B PPDPF PPIA PPP1R14A PPP2R1A PPP3CA PPP3CB PPP3R1 PRDX1 PRDX2 PRDX5 PREPL PREX1 PRKAR1B PRKCB PRKCSH PRR18 PSAT1 PSD PSEN1 PSRC1 PTGDS PTK2B PTMA PTP4A2 PTPRN PTTG1IP PVALB PXK QDPR QKI R3HDM1 RAB3A RAB3C RAB6B RAPGEF5 RASGRF2 RASSF2 RBFOX1 RBP4 RBPJ RDX REEP2 REEP3 REEP5 RGCC RGS4 RHBDD2 RHOA RHOB RHOG RHOU RIMS3 RNASE1 RNF11 RNF13 RNF130 RNH1 RORB RPL10 RPL11 RPL12 RPL13 RPL13A RPL18 RPL19 RPL21 RPL22 RPL23A RPL28 RPL30 RPL32 RPL34 RPL35A RPL37 RPL37A RPL39 RPL4 RPL41 RPL8 RPLP1 RPLP2 RPS12 RPS13 RPS14 RPS15 RPS15A RPS16 RPS18 RPS19 RPS2 RPS21 RPS23 RPS24 RPS27 RPS27A RPS28 RPS29 RPS3 RPS4X RPS6 RPS8 RPS9 RTN1 RTN3 RTN4R RUNDC3A S100A11 S100A13 S100B SAA1 SATB1 SCAMP5 SCARB2 SCD SCD5 SCG2 SCG3 SCG5 SCGB1D2 SCGB2A2 SCN1A SCN1B SCN2A SCN3B SCRT1 SECISBP2L SELENOP SEMA3B SEMA4D SEMA6A SERF2 SERPINE2 SERPINI1 SEZ6L2 SH3GL2 SHTN1 SIRT2 SLAIN1 SLC12A2 SLC12A5 SLC17A7 SLC1A2 SLC22A17 SLC24A2 SLC25A22 SLC25A3 SLC25A4 SLC30A3 SLC31A2 SLC35F1 SLC39A10 SLC44A1 SLC48A1 SLC60A1 SLC6A17 SLCO1A2 SLCO3A1 SMYD2 SNAP25 SNAP91 SNCA SNCB SNCG SNN SNORC SNRPN SNX10 SORT1 SOWAHA SOX10 SOX8 SPARC SPARCL1 SPOCK3 SPP1 SPTAN1 SPTLC2 SRCIN1 SREBF1 STMN1 STMN2 STMN3 STMN4 STX1A STX1B STXBP1 STXBP3 SULT4A1 SUN2 SV2A SV2B SVIP SYBU SYN1 SYN2 SYNGR1 SYNGR2 SYNGR3 SYNJ1 SYNJ2 SYP SYPL1 SYT1 SYT13 SYT4 SYT5 TAGLN TAGLN3 TALDO1 TBCB TBR1 TESPA1 TF TFF1 TFF3 THY1 TLE4 TMBIM1 TMEM125 TMEM130 TMEM144 TMEM151A TMEM165 TMEM258 TMEM59 TMEM59L TMEM63A TMEM98 TMOD1 TMOD2 TMSB10 TMSB4X TOLLIP TP53INP2 TPI1 TPPP TPPP3 TRIM37 TSC22D1 TSC22D4 TSPAN7 TSPYL1 TTC9B TTLL7 TTYH2 TUBA1A TUBA1B TUBA4A TUBB TUBB2A TUBB4B TXNIP UBE2QL1 UCHL1 UGT8 UNC13A UQCR10 UQCRH UQCRQ USP54 VAMP1 VAMP2 VAMP3 VDAC1 VGF VSNL1 VSTM2A VSTM2L VWA1 WASF1 WASF2 WNK1 WSB1 WSB2 XBP1 YJEFN3 YWHAB YWHAG YWHAH YWHAQ YWHAZ ZBTB18 ZCCHC24 ZDHHC20 ZDHHC9 ZEB2
Column: mmc6.xlsx-151673_SVG_after_filtering-g
Caption: Supplementary data 6

Genes (59): ATP1B1 ATP5F1E CALM1 CALM2 CALM3 CAMK2N1 CCK CHN1 CKB CLU COX4I1 COX6A1 COX6C COXFA4 CST3 EEF1A1 ENC1 FTH1 FTL GAPDH GNAS GPM6A HSP90AA1 HSP90AB1 HSPA8 ITM2B MAP1B MBP MT-ND3 MT-ND5 MT3 NRGN OLFM1 PLP1 PPIA PTGDS RPL32 RPL34 RPL37A RPL41 RPLP1 RPS12 RPS27A RPS28 RTN1 RTN3 SNAP25 SPARCL1 STMN1 SYT1 THY1 TMSB10 TMSB4X TUBA1A TUBA1B TUBB2A UCHL1 VSNL1 YWHAH
Column: mmc6.xlsx-Cluster_1_to_R-spatial_variable_genes
Caption: Supplementary data 6

Genes (582): A1BG ABCA2 ABR ACOT7 ADAMTS4 ADCY1 ADD3 ADIPOR2 AGPAT4 AGR2 AGT AIF1L AK5 ALDOA AMER2 ANKRD40 ANLN ANP32B ANXA6 APLP2 APOD AQP1 AQP4 ARHGAP23 ARHGDIG ARL6IP1 ARPP21 ASPNAT ATP2B1 ATP5PO ATP6V0A1 ATP6V1A ATP6V1B2 ATP6V1G2 ATP6V1H AZGP1 B2M B3GALT2 BACE1 BBX BCAS1 BEX2 BEX5 BIN1 BMERB1 BNIP3 BOK BSN BTBD8 C11orf87 C14orf132 C1QTNF4 C1orf115 C1orf122 C1orf198 CA10 CA11 CA2 CACNG3 CADM3 CADM4 CADPS CALB1 CALML5 CAMK2A CAMK2B CAMKK1 CAMKK2 CAP2 CARNS1 CARTPT CBLN4 CBR1 CCDC88A CCND1 CD74 CD9 CDC42EP1 CDK14 CDK18 CDK5R1 CDK5R2 CDKN1C CDKN2D CELF4 CEND1 CERCAM CERS2 CFL2 CHADL CHGA CHGB CHL1 CISD1 CLDN11 CLDND1 CLEC2L CLIC4 CLSTN2 CLSTN3 CMTM5 CNDP1 CNR1 CNTN2 CNTNAP2 CNTNAP4 COL16A1 COL1A1 COL1A2 COL3A1 COL9A2 COL9A3 COX5A COX7A1 CPB1 CPLX1 CPLX2 CPNE2 CREG2 CRYL1 CRYM CSRP1 CTNNA1 CTNNA2 CTSH CUX2 CXCL14 CYCS CYFIP2 CYP46A1 CYTH1 DAAM2 DBI DCLK1 DDN DDR1 DGKZ DHCR24 DIRAS1 DIRAS2 DLGAP1 DMTN DNAJB2 DNAJC6 DNER DNM2 DOHH DPP6 DPYSL5 DYNC1I2 DYNC1LI2 EDIL3 EEF1D EFHD1 EFHD2 EFNA1 EGR3 ELAVL4 ELOVL1 ELOVL5 ENPP2 EPHA4 EPHB6 ERBB3 ERBIN ERMN EVI2A FA2H FABP3 FABP4 FAM107B FAM131A FAM3C FAXDC2 FBXO7 FBXW7 FEZ1 FGF1 FGF12 FGFR2 FIS1 FKBP1A FMNL2 FNBP1 FNTA FOS FRMPD2 FRRS1L FXYD7 G3BP2 GABARAPL1 GABBR2 GABRA1 GABRA5 GABRB2 GABRD GABRG2 GAD1 GALNT6 GJB1 GJC2 GLDN GLS GLTP GNAI1 GOLGA7 GOT1 GPR37 GPRC5B GPX3 GRIA2 GRIA4 GRIN2A GRINA GSN GSTP1 GUCY1B1 H2AJ H3-3A H3-3B HAPLN2 HAPLN4 HBA2 HBB HEPACAM HIP1R HIPK2 HK1 HLA-A HLA-B HOPX HPCA HPCAL1 HS6ST3 HSPA2 HSPH1 HTR2A HTRA1 IFI27 IFITM3 IGFBP5 INA INPP5F IPCEF1 IPO13 ISCU ISG15 ITFG1 ITPKA ITPKB ITPR1 JAM3 JPH4 KCNA2 KCNAB2 KCNC2 KCNIP4 KCNJ10 KCNV1 KIAA0930 KIF1C KIF3C KIFAP3 KLC2 KLHDC3 KLK6 KRT17 KRT18 KRT19 KRT8 LAMP1 LAMP2 LAMP5 LARP6 LDB2 LDHA LGALS1 LGALS3BP LHPP LINGO1 LIPA LITAF LMTK1 LPAR1 LRATD1 LZTS3 MAG MAGED1 MAL MAN2A1 MAP2K1 MAP3K11 MAP4K4 MAP7 MAP7D2 MAPK10 MAPK8IP2 MARCKSL1 MCAM MEF2C MGP MICAL2 MID1IP1 MIF MLLT11 MOAP1 MOBP MOG MPPED1 MT1G MT2A MTMR10 MTUS1 MUC1 MVB12B MYL9 MYO5A MYO9B MYRF MYT1L NAP1L2 NAP1L3 NAP1L5 NAPA NCALD NCAM1 NCKAP1 NDRG1 NDUFA12 NEFH NELL1 NELL2 NENF NGEF NKAIN2 NKX6-2 NPC1 NPC2 NPTXR NPY NRBP2 NRCAM NREP NRN1 NRSN1 NRXN1 NSG1 NSG2 NUDT4 NUPR1 OLIG1 OLIG2 OPALIN OXR1 PACS2 PACSIN1 PADI2 PAIP2B PAK1 PAQR4 PAQR6 PAQR8 PARM1 PCBP4 PCDH8 PCMT1 PCP4 PCP4L1 PCSK1 PCSK6 PDE1C PDP1 PEA15 PEDS1 PFKP PHGDH PHLDB1 PHLPP1 PICALM PINK1 PIP4K2A PJA2 PKP4 PLAAT3 PLAAT4 PLCB1 PLEKHB1 PLEKHG3 PLEKHH1 PLLP PLPP2 PLPPR1 PLXNB1 PMP2 PMP22 PNMA2 PNMA8A PNMA8B PPDPF PPP1R14A PPP3CB PPP3R1 PRDX1 PREX1 PRKCSH PRR18 PSAT1 PSD PSEN1 PSRC1 PTK2B PTP4A2 PTPRN PTTG1IP PVALB PXK QDPR QKI R3HDM1 RAB3C RAPGEF5 RASGRF2 RASSF2 RBFOX1 RBP4 RBPJ RDX REEP2 REEP3 RGCC RHOA RHOB RHOG RHOU RIMS3 RNASE1 RNF11 RNF13 RNF130 RNH1 RORB RPS16 RPS9 RTN4R S100A11 S100A13 SAA1 SATB1 SCAMP5 SCARB2 SCD SCD5 SCG2 SCG3 SCGB1D2 SCN1A SCN1B SCN2A SCN3B SCRT1 SECISBP2L SELENOP SEMA3B SEMA4D SEMA6A SEPTIN3 SEPTIN4 SEPTIN8 SERPINE2 SEZ6L2 SH3GL2 SHTN1 SIRT2 SLAIN1 SLC12A2 SLC12A5 SLC24A2 SLC25A22 SLC25A4 SLC30A3 SLC31A2 SLC35F1 SLC39A10 SLC44A1 SLC48A1 SLC60A1 SLC6A17 SLCO1A2 SLCO3A1 SMYD2 SNAP91 SNCG SNN SNORC SNX10 SORT1 SOWAHA SOX10 SOX8 SPARC SPOCK3 SPP1 SPTLC2 SRCIN1 SREBF1 STMN4 STX1A STX1B STXBP3 SULT4A1 SUN2 SV2A SV2B SVIP SYBU SYN2 SYNGR1 SYNGR2 SYNGR3 SYNJ1 SYNJ2 SYPL1 SYT13 SYT4 SYT5 TAGLN TALDO1 TBCB TBR1 TESPA1 TF TFF1 TFF3 TLE4 TMBIM1 TMEM125 TMEM130 TMEM144 TMEM151A TMEM165 TMEM258 TMEM59 TMEM63A TMEM98 TMOD1 TMOD2 TOLLIP TP53INP2 TPPP TPPP3 TRIM37 TSC22D4 TTC9B TTLL7 TTYH2 TUBA4A TUBB4B TXNIP UBE2QL1 UGT8 UNC13A USP54 VAMP1 VAMP3 VDAC1 VGF VSTM2A VSTM2L VWA1 WASF1 WASF2 WNK1 WSB1 WSB2 XBP1 YJEFN3 YWHAQ ZBTB18 ZCCHC24 ZDHHC20 ZDHHC9 ZEB2
Column: mmc6.xlsx-Cluster_2_to_G-spatial_variable_genes
Caption: Supplementary data 6

Genes (175): ALDOC AP2M1 APLP1 APOE ARF3 ARPP19 ATP1A1 ATP1A3 ATP2A2 ATP2B2 ATP5F1A ATP5F1B ATP5IF1 ATP5MC3 ATP5ME ATP5MF ATP5MJ ATP5MK ATP5PF B4GAT1 BASP1 BBLN BEX1 BEX3 CABP1 CALY CCNI CD81 CHCHD10 CLSTN1 CLTC CNP COPS9 COX5B COX7A2 COX7B COX7C COX8A CPE CRYAB CTXN1 DKK3 DNM1 DPYSL2 DSTN EEF1A2 EIF4A2 ENO2 FAU FBXL16 FXYD6 GAP43 GFAP GHITM GNG3 GPI GPM6B GRIN1 HINT1 IDS KLC1 LDHB LMO4 LY6H MAP2 MDH1 MGST3 MT-ATP8 MT-ND4L MTCH1 MTURN NAPB NCDN NCS1 NDFIP1 NDRG4 NDUFA3 NDUFB1 NDUFS5 NEFL NEFM NICOL1 NPTN NSF OAZ1 PCSK1N PFN2 PGAM1 PGK1 PHYHIP PI4KA PIN1 PKM PLD3 PPP2R1A PPP3CA PRDX2 PRDX5 PREPL PRKAR1B PRKCB PTMA RAB3A RAB6B REEP5 RGS4 RHBDD2 RPL10 RPL11 RPL12 RPL13 RPL13A RPL18 RPL19 RPL21 RPL22 RPL23A RPL28 RPL30 RPL35A RPL37 RPL39 RPL4 RPL8 RPLP2 RPS13 RPS14 RPS15 RPS15A RPS18 RPS19 RPS2 RPS21 RPS23 RPS24 RPS27 RPS29 RPS3 RPS4X RPS6 RPS8 RUNDC3A S100B SCG5 SCGB2A2 SEPTIN7 SERF2 SERPINI1 SLC17A7 SLC1A2 SLC22A17 SLC25A3 SNCA SNCB SNRPN SPTAN1 STMN2 STMN3 STXBP1 SYN1 SYP TAGLN3 TMEM59L TPI1 TSC22D1 TSPAN7 TSPYL1 TUBB UQCR10 UQCRH UQCRQ VAMP2 YWHAB YWHAG YWHAZ
Column: mmc6.xlsx-Cluster_3_to_B-spatial_variable_genes
Caption: Supplementary data 6

Genes (28): APOC1 APOD APOE ARHGDIA BGN C1QA CES1 COL18A1 COL1A1 COL1A2 COL3A1 CTSD DCN ENG ENPP2 IGFBP4 IGFBP5 ISLR LAMC3 MGP MXRA8 MYL9 PRELP RPS2 RPS27 TAGLN UBC VWF
Column: mmc7.xlsx-DEGs_Cluster_1-Unnamed_7
Caption: Supplementary data 7

Genes (28): ACKR3 APOD C1QA CD74 COL1A1 COL1A2 COL3A1 COL6A2 CRIP2 CYBA DCN ENG FHL2 GJA4 ID3 IGFBP4 ISLR LAMC3 MDFI MXRA8 PODN PRELP PRG4 TAGLN UCP3 VWA1 VWF WNT4
Column: mmc7.xlsx-DEGs_Cluster_2-Unnamed_6
Caption: Supplementary data 7

Genes (45): ADM AKAP12 ARL4C BHLHE40 C11orf96 CCN1 CCN2 CD44 CEBPB CHI3L1 CITED2 CP CRYAB CTSB CTSC CXCL3 CXCL8 DKK1 DNAJB1 EGR1 FLNC GFPT2 HMGA2 HSPA1A HSPA1B JUNB KLF6 MYC NAMPT NEFL NFKBIA PLAUR PLIN2 PPP1R15A PTX3 SDC1 SERPINE1 SLC20A1 SOD2 SULF1 TCIM TM4SF1 TPM4 UPP1 VMP1
Column: mmc7.xlsx-DEGs_Cluster_3-Unnamed_7
Caption: Supplementary data 7

Genes (176): ABAT ABHD6 AHCYL1 AIF1L ALDH1L1 ALDOC AMER2 APPL2 AQP4 ARHGEF26 ASPNAT ATP13A4 ATP1A2 B3GAT1 BAALC BCHE CDC42EP4 CDH2 CDIP1 CERS1 CHST7 CKB CLCN2 CNP CNTN2 COL8A1 CPE CPEB2 CSPG5 CSRP1 CTNNB1 CTSF DAG1 DDR1 DGKG DIPK1C DKK3 DMD EDNRB ENHO ETV1 FABP7 FAM107A FEZ1 FGFR3 FXYD1 FXYD6 FYN GABARAPL2 GABBR1 GABRA2 GATM GFAP GJA1 GLDC GNG7 GOLM1 GPM6A GPM6B GPR137B GPR37 GPR37L1 GPRC5B GRIA1 GRINA GTF2I GYG1 H2BC21 HEPACAM HEPH HEPN1 HEY1 HLA-B HOPX ID4 IFI6 IL17D IL17RD ITGAV ITGB4 ITM2C ITPK1 KAT2B KCNJ10 KCNJ16 KCTD12 LDLRAD3 LFNG LGI4 LGR6 LIFR LRIG1 LRP1 LRRC8A LUZP2 LYPD1 MAGED1 MAGEF1 MARCKSL1 MCC MEGF9 METRN MLC1 MPC1 NACC2 NKAIN3 NLGN3 NPAS3 NSMF NTNG1 OLFM2 OLIG1 OMG P2RY1 PAPLN PAQR8 PHGDH PHLPP1 PHYHIPL PLEKHB1 PLPP3 PLTP PLXNB1 PODXL PON2 POU3F3 PPP1R1B PREX1 PSAT1 PTGDS PTPRZ1 QKI RAMP1 RASSF4 RFTN1 RGCC ROBO2 RPH3A RTN1 RYR3 SCD5 SCG3 SCRN1 SDC3 SEC14L1 SELENOP SEMA6D SEPTIN4 SERPINE2 SFXN5 SLC15A2 SLC1A2 SLC1A3 SLC20A2 SLC24A2 SLC27A1 SLC38A3 SLC6A1 SLC6A9 SOX2 SOX9 SPARCL1 SRPX TIMP4 TLCD1 TMEM47 TMOD1 TMT1A TNIK TP53BP2 TRIL TSC22D4 TSPAN3 TSPAN7 VAT1L WSCD1
Column: mmc7.xlsx-DEGs_Cluster_4-Unnamed_7
Caption: Supplementary data 7

Genes (43): ADGRB1 AGT AIF1L ALDOC ANK2 ATP1A2 BCAN CPE CSPG5 CST3 DDR1 ENHO FABP7 FGFR3 FXYD1 GABBR1 GATM GPR37L1 GRIA1 HIP1R HOPX HTRA1 KCNJ16 LGR6 LRRC8A MLC1 NDRG2 NLGN3 OLIG1 PAQR8 PON2 PTN S100B SCD5 SCG3 SDC3 SEC14L1 SLC1A2 SLC6A1 TMT1A TMT1B TRIL TSPAN7
Column: mmc7.xlsx-DEGs_Cluster_5-Unnamed_7
Caption: Supplementary data 7

Genes (21): BNIP3 CKB EEF1A1 ENO1 ENO2 FAM107A FAM162A GAPDH HBA1 HBA2 HBB ITPRID2 MT1X MT3 NRN1 RPS4X RPS7 SLC2A1 SLN SREBF1 VEGFA
Column: mmc7.xlsx-DEGs_Cluster_6-Unnamed_7
Caption: Supplementary data 7

Genes (197): AHCYL1 APLNR AQP1 AQP4 ARHGDIG ARPP19 ATP1A3 ATP1B1 ATP2B2 ATP5MK BAG3 BASP1 C1QA C1QB C1QC C1QTNF4 C3 CA2 CACNA1A CADM3 CALM1 CALM3 CALY CAMK2A CAMK2N1 CCK CCNI CELF4 CHGA CHI3L1 CHI3L2 CLDN5 CNIH2 CNTN1 CORT CPLX1 CPLX2 CREG2 CRHBP CRMP1 CSRP1 DCLK1 DNER DPYSL2 DTNA EEF1A2 ELAVL3 ELMO1 ENC1 FABP3 FAM107A FBXL16 FRRS1L FTL FXYD6 GABBR2 GABRA1 GABRA5 GABRB2 GABRG2 GAD1 GAD2 GALNT17 GALNT8 GDA GNAO1 GNG4 GPR37L1 GPX3 GRIN1 GSN HSP90AA1 IFI27 INA ISG15 ITM2A ITM2C KCNK1 KCNN3 KIF1A KIF5A KIF5C LGI2 LY6H MAOB MAP1A MAP1B MAP2 MAPK4 MBP MEPE MGST1 MT-ATP6 MT-ATP8 MT-CO1 MT-CO2 MT-CO3 MT-CYB MT-ND1 MT-ND2 MT-ND3 MT-ND4 MT-ND4L MT-ND5 MTURN MX1 NAP1L2 NECAB1 NEFH NEFM NGEF NNAT NPTX2 NPTXR NRGN NRXN2 NSF NSG1 NSG2 NTM NTRK2 OLFM1 OLFM2 OPCML OSTN PABPC1 PAK3 PDYN PEA15 PEG3 PMP2 PNOC PPP2R2C PRKAR1B PRKCZ PTGDS PTPRN RAB3A RAB3C RBFOX1 REEP1 RTN3 RUNDC3A S100A6 SCG2 SCN3B SCRG1 SEC11C SEC62 SERPINA3 SEZ6 SLC17A7 SLC2A13 SLC39A12 SLC6A17 SNAP25 SNCA SNCB SNCG SNX10 SOD2 SPINT2 SST STMN1 STMN2 STMN4 STXBP1 SYN1 SYN2 SYNGR3 SYP SYT1 SYT11 SYT5 SYT7 TAC1 TAGLN TAGLN3 TCEAL2 THY1 TMEM130 TMEM176A TMSB4X TPD52L1 TRH TSPAN7 TTC9B TUBB2A TUBB4A UCHL1 VGF VSNL1 VSTM2L YWHAB YWHAG YWHAH YWHAZ
Column: mmc7.xlsx-DEGs_Cluster_7-Unnamed_7
Caption: Supplementary data 7

Paper: PMC9440291
